Gene lists read by software from the paper's tables and supplementary files (Rummagene). Names were converted to human gene symbols, whatever the organism studied; row order is not kept.

Genes (25): AGT, DGAT1, PSMB5, PDLIM1, ADD2, NOS2, REN, IMPDH2, PSMB2, HAVCR1, PSMB1, DGAT2, TP53, ACTN4, VDR, ACE, SYK, IMPDH1, JUN, PSMD2, PSMD1, IL16, MS4A1, MDM2, TNF
Column: 12906_2016_Article_1268.nxml--Symbol
Caption: regulation, protein ubiquitination and presentation of exogenous peptide antigen via MHC class I (Table **2**)  Biological processes of nine IgA Nephropathy associated proteins, which were not covered by Gubentongluo decoctionPSMD1PSMB1PSMD2PSMB5SYKIL16ADD2MS4A1PDLIM1

Genes (9): PSMB5, IL16, ADD2, PSMD1, SYK, PDLIM1, MS4A1, PSMD2, PSMB1
Column: 12906_2016_Article_1268.nxml--Gene

Paper: PMC4997663
